Paper: PMC11649270
Source: Rummagene, which extracts columns of genes from supplementary tables. Genes are given as human symbols even where the study used another organism, and not in the table's order.

Column: txd-11-e1741-s001.pdf-17-Gene_name
Genes (33): ARPC2 C1QTNF2 CACNB2 CCN5 CD36 CILP2 COL10A1 CXCL12 DES DPT EEF1A1 EMILIN3 FABP4 GALNT5 HNRNPM KCNA1 LRRN4CL MFAP5 MMP16 MMRN1 MPDZ MRPL28 PLAC9 SAA1 SERPINF1 SFRP2 SGCA TBX18 TRARG1 TSPAN11 VGLL3 WNT2 XK
